Source: Rummagene, which extracts columns of genes from supplementary tables. Genes are given as human symbols even where the study used another organism, and not in the table's order.

Genes (7): SIRT7, SIRT4, SIRT1, SIRT2, SIRT5, SIRT6, SIRT3
Column: 12931_2022_Article_2175.nxml--Sirtuin
Caption: Compared with other SIRTs, more research has been done on SIRT**1**  Enzymatic activity and functions of sirtuinsSIRT1SIRT2SIRT3SIRT4SIRT5SIRT6SIRT7

Paper: PMC9482752
